Paper: PMC12874860
Source: Rummagene, which extracts columns of genes from supplementary tables. Genes are given as human symbols even where the study used another organism, and not in the table's order.

Column: 40478_2025_2209_MOESM4_ESM.xlsx-Taul1-Unnamed_6
Genes (37): ACTRT1, ACVR1, AMER3, AP3D1, ASB12, BRAF, CIDEA, COL21A1, DDX3X, DST, ELF4, EZH2, FERMT3, FFAR2, FOXL2NB, FOXRED2, GARIN1B, GNS, GPR33, GREB1, HDAC4, HDHD3, HOXA10-HOXA9, HS6ST2, KIF14, MUC5AC, NFYC, PLXNA3, PTGER4, RASGRF1, RBBP6, SPATA31E1, SSTR5, TNFRSF11A, TTBK2, USP34, ZHX3

Column: 40478_2025_2209_MOESM6_ESM.xlsx-Sheet1-Unnamed_6
Genes (23): ABCB4, AKR1E2, ANK1, ARHGEF6, CUBN, DNA2, DPP6, FREM2, HABP2, HLCS, HPS1, HR, LAMA1, MTRR, MYOM1, NALCN, NDUFA1, PGAP3, PIEZO2, RNF126, SLC26A1, TWNK, ZFPM2
